Gene lists read by software from the paper's tables and supplementary files (Rummagene). Names were converted to human gene symbols, whatever the organism studied; row order is not kept.

Genes (29): ABCA1 ABCB11 ABCC3 ABCG1 ACADM ACADVL AFP ALB BCL2L1 CASP3 CPS1 CPT1A CXCR4 CYP1A1 CYP1A2 CYP1B1 CYP2C9 CYP3A4 FABP1 GAPDH HADHA HADHB HES1 KRT7 NR1H4 POU5F1 SLC10A1 SOX17 SOX2
Column: 13287_2025_4865_MOESM1_ESM.docx-1-Gene

Paper: PMC12831402
